Paper: PMC10137435
Gene lists read by software from the paper's tables and supplementary files (Rummagene). Names were converted to human gene symbols, whatever the organism studied; row order is not kept.

Column: diagnostics-13-01476.nxml--Unnamed_0
Caption: panel, and the incidence of mutations and fusions at the population level was determined (**Table 5**)  Frequencies of mutations and fusions among EGFR mutation-negative samples. Parentheses in percent frequency indicate the 95% confidence interval. Samples from the Osaka International Cancer Institute were obtained from 3 February 2011 to 24 August 2020. The number of BRAF V600E and KRAS G12C samples was 11 and 77, respectivelyAssay systemTotal number of samplesGeneKRASBRAFALKROS1METRET
Genes (7): ALK BRAF EGFR KRAS MET RET ROS1
